Source: Rummagene, which extracts columns of genes from supplementary tables. Genes are given as human symbols even where the study used another organism, and not in the table's order.

Genes (310): CDH11, PAPPA, IGF1R, DRAXIN, VEPH1, SNAI2, LYNX1, EYA4, TPM1, HTRA1, TENM2, DENND2A, HLA-DRA, PDGFC, PLPP4, PTGER4, TMEFF2, ARSJ, XYLT1, JUNB, IGSF9B, MAF, CDKL5, KRT18, DIO2, INPP5F, ADGRL3, MX1, ADAM19, HS3ST3B1, MYL1, PSTPIP2, PPARGC1A, FMNL3, ATP1B1, LSS, NT5DC2, MCF2, IL11, SCG5, PTX3, FURIN, VDR, ULK1, FHOD3, TNFAIP6, ODAPH, KCNJ2, SPOCK1, MINDY1, PTCHD1, CRIM1, TBC1D8, CYTL1, CRHBP, GABRA2, PCSK1, GCH1, PLK2, RHOB, SLAIN1, EPHA2, VIPR1, E2F7, SKIL, SEMA7A, PCDHGC5, JARID2, POLR1G, FHOD1, DKK1, LRRC1, ID1, NFATC2, ALPK2, DCLK1, SOX3, FUCA1, LEF1, LPL, INSYN2B, CKB, GPR37, FREM2, KLF10, PDE9A, MBOAT2, ITGB5, GUCY1A2, GPM6B, MYOF, NOG, NXPH1, MMP10, MN1, CAMKK1, EDA2R, MYO5C, GCLM, TMEM39A, JADE2, SOX2, RGL1, DIXDC1, TBC1D2B, DCC, HMGA2, CAMK1D, PPP1R9A, VSTM4, PDP1, SRPX, TOX3, SDC1, HMGXB3, TM4SF1, ADAMTS6, INHBA, KIT, PDE1C, CAMK4, LRIG1, TMEM71, EFR3A, TMEM171, MEST, SASH1, CALB1, LIF, CGNL1, TIAM2, KITLG, MAN1A1, FAP, PTPRZ1, CDH5, CXXC4, CEMIP, SPRY4, PPL, TGFB1, JAG1, CREB3L1, MLXIP, CSRP2, SEMA6A, LGR4, CELF2, MRC2, GXYLT2, MAP2K6, FAM117B, ARHGAP29, PDGFRB, GALNT2, ARHGAP18, COL4A1, DACT1, VCAM1, SCX, C15orf62, NRXN3, BHLHE40, SOX4, TCN2, FEZF1, CDON, NOX4, VASN, PTPRK, FRMPD3, TRIB1, TMT1B, ANO4, DIRAS2, SYNE3, ADAMTS9, HSPA4L, SEMA3A, ITPKB, EPN2, TBX3, ARHGAP31, ITPRID2, DCBLD1, RFLNB, TLN2, KCTD9, ANKH, FOXS1, ENAH, CMTM8, MANSC1, FABP7, PM20D2, DIRAS3, LAMC2, COL6A3, TAGLN, UBAP1, MSC, LIMD1, EPAS1, CHRNA9, TMEM244, GRIK2, TCF7, PMEPA1, GSAP, ATP13A2, GMPR, ITGA5, SAMHD1, COL14A1, VAT1L, SMAD7, FOXG1, RNF182, GSTT1, INKA2, MFSD6, PLEKHS1, MAP3K4, ST6GAL2, BMPR1B, ARHGAP26, PLAAT3, RASA3, HIVEP3, SERPINE1, LDLRAD4, RGS16, CTXND1, CPT1A, MFAP2, ALKBH8, UNC13C, NRCAM, EXOC6, FUT9, RAPGEF5, KIAA1549L, HTRA3, LGALSL, EFR3B, SMAD3, ZEB1, KAT2B, MYO10, SLC38A4, ITGB3, ABLIM3, CLTCL1, PPFIA2, PEG10, EPHB2, SPDL1, LMCD1, CXADR, GASK1B, RAB38, PKNOX2, KIF26B, SCG2, MAP2, FBXO32, PLPPR4, ADAMTS5, SHISAL1, SOX21, PLAU, SIK1, CD9, STON2, GABBR2, MYO1B, CA12, MGAT5, HS3ST5, CACNA1A, CXCL8, STK38L, MAP3K5, LRRC15, USP53, GADD45B, MAB21L2, POMT2, NAV1, SPRY1, COL4A2, COL5A1, KDM6B, SGSH, KCNH7, FERMT1, ANPEP, PBX3, LONRF2, PXK, UNC5B, NT5DC3, PREX1, DNMBP, PLEKHA2, PLS1, TPST1, DOCK4, ENTPD3, NET1
Column: MOL2-16-1891-s001.xlsx-U3031_FDR01_FC2-Unnamed_6
Caption: subset of 45 genes was common between U3031MG and U3034MG cells (Fig. 1A, Table **S1**)  Table S1. Lists of differentially expressed genes after 24 h of TGF‐β treatment in U3031MG and U3034MG GSCs  Click here for additional data file

Genes (156): CXXC4, MCF2, ULK1, GCLM, RGS16, KIF26B, TLN2, PDGFRB, JAG1, FHOD1, ATP1B1, VSTM4, UNC13C, GASK1B, TBX3, ANKH, COL4A1, ENAH, UNC5B, E2F7, TMEM39A, COL4A2, BMPR1B, MSC, ARHGAP31, CHRNA9, VEPH1, GUCY1A2, TCF7, FAP, JARID2, SNAI2, FERMT1, FMNL3, LMCD1, PCSK1, PCDHGC5, DACT1, SEMA7A, TNFAIP6, FAM117B, PBX3, ADAMTS6, PKNOX2, ID1, KIAA1549L, RHOB, JUNB, STK38L, MAF, CAMK4, CYTL1, EFR3A, RASA3, PXK, MRC2, SDC1, PLAU, TIAM2, ALPK2, SIK1, TGFB1, ANPEP, NET1, EPHB2, POMT2, INSYN2B, SCX, BHLHE40, ITGB5, SERPINE1, MLXIP, SPDL1, ANO4, KDM6B, ITGA5, SMAD7, NT5DC2, VASN, FOXS1, MYO1B, XYLT1, HMGA2, LGR4, SCG5, UBAP1, TMEM244, DRAXIN, CREB3L1, CDON, FRMPD3, ADAMTS5, FHOD3, CAMKK1, NFATC2, PDGFC, IGF1R, MMP10, INHBA, HS3ST3B1, IGSF9B, ADAM19, CEMIP, DIXDC1, DCLK1, PMEPA1, HTRA3, CLTCL1, PTPRK, ATP13A2, TAGLN, NAV1, LRRC15, MFAP2, RFLNB, FURIN, MAP3K4, CDH11, ALKBH8, MN1, ZEB1, LAMC2, HTRA1, ODAPH, COL5A1, EFR3B, VDR, ITGB3, LIF, TPM1, KLF10, GALNT2, TBC1D2B, LEF1, TRIB1, GADD45B, DCBLD1, TPST1, COL6A3, GXYLT2, POLR1G, SPOCK1, IL11, MYO10, SOX4, PLPP4, HMGXB3, SKIL, CAMK1D, ST6GAL2, SHISAL1, SRPX, MBOAT2, NOX4, LDLRAD4, ABLIM3
Column: MOL2-16-1891-s001.xlsx-3031_up-SYMBOL; MOL2-16-1891-s001.xlsx-3031_up-SYMBOL_1

Genes (154): EPN2, FUCA1, RGL1, FBXO32, KIT, CXCL8, USP53, PDE1C, SOX2, DENND2A, DIRAS2, SASH1, PPFIA2, PLK2, ITPKB, PTPRZ1, TMEM171, ADAMTS9, PTX3, PAPPA, SOX21, MYO5C, GPM6B, ENTPD3, ITPRID2, CA12, HSPA4L, PPP1R9A, NXPH1, INPP5F, PDP1, MAP3K5, INKA2, KCNJ2, CRHBP, PTCHD1, CD9, CKB, HS3ST5, PLAAT3, TMEFF2, DIO2, PEG10, LYNX1, KAT2B, NRXN3, PLPPR4, GSTT1, CRIM1, PSTPIP2, RAPGEF5, FABP7, SCG2, GCH1, PPARGC1A, STON2, CALB1, ADGRL3, VCAM1, DKK1, PDE9A, CACNA1A, RAB38, ARHGAP26, CDH5, SLAIN1, TMT1B, CMTM8, DCC, GRIK2, GPR37, CELF2, TCN2, SEMA6A, SPRY4, CSRP2, PLS1, TENM2, LONRF2, MAP2, RNF182, NT5DC3, TBC1D8, MYL1, SMAD3, LSS, MANSC1, LIMD1, MAP2K6, LRRC1, JADE2, KCNH7, EXOC6, MX1, SAMHD1, CPT1A, TOX3, PTGER4, HLA-DRA, FOXG1, SLC38A4, EPHA2, MGAT5, GABBR2, EYA4, ARHGAP29, PLEKHA2, KCTD9, MAB21L2, NOG, MAN1A1, ARHGAP18, GMPR, EPAS1, LRIG1, C15orf62, PM20D2, SYNE3, SGSH, PLEKHS1, MFSD6, DNMBP, VAT1L, GABRA2, VIPR1, CDKL5, MYOF, NRCAM, MINDY1, DOCK4, FREM2, CXADR, DIRAS3, CTXND1, SEMA3A, LGALSL, GSAP, ARSJ, SOX3, PREX1, COL14A1, HIVEP3, KRT18, FEZF1, TMEM71, SPRY1, CGNL1, KITLG, LPL, TM4SF1, FUT9, MEST, EDA2R, PPL
Column: MOL2-16-1891-s001.xlsx-3031_down-SYMBOL; MOL2-16-1891-s001.xlsx-3031_down-SYMBOL_1

Genes (260): ADAMTS9, SLN, COL1A1, PDP1, TGFBI, GALR1, RAB38, DCBLD1, RFFL, GRIK2, IRF2BP2, LTBP2, ALPK2, IFFO2, TNFRSF21, IGF1R, SLC7A14, DRD2, ALDH1A3, GLUL, SEZ6L, KCNMB2, RASL11B, CHRM3, CHRNA9, TLL2, ABLIM3, C1QL3, MSC, SALL1, SLC35F2, ETV6, LEF1, GALNT5, CCND2, LIF, CACNG4, CTSC, KIT, GPN1, PXDC1, CMIP, TPH1, MMP15, ELK3, NEDD4, NOS2, SHISA9, KCTD12, KCNJ6, CTXND1, PIK3R1, PIPOX, PXK, RNF121, SLITRK6, ADCY8, SLC9A4, CDH5, ID3, FEZF1, BHLHE41, LRRN3, MYO16, LIN7A, GRIN2B, RASL11A, TSHZ2, EPB41L4B, SCN3A, CXCR4, ARHGAP26, ECI2, PDE9A, ERICH3, DGKI, GALNT1, FBLN5, TRIL, DENND11, PTPN3, LONRF2, IRX3, SCN7A, TMT1B, ADAM22, SEMA3A, DIO2, EFEMP1, RNF217, VDR, SGPP2, THBS1, TMEM132B, SHROOM2, TNFRSF19, TNFAIP6, CCND1, ME1, SLC9A2, PCDHGC5, PLXND1, CRYAB, PLCB1, KLHDC8A, BCL2, VAV2, CCDC80, CA12, FOXD1, ARHGAP18, DMD, C11orf87, CAMK1D, KLF10, SLAIN1, IER5L, HS3ST3A1, EHD4, KCNMB4, EPAS1, DBNDD1, PHLDA1, ADAMTS15, FGF2, ST3GAL1, PRDM1, BRINP2, DENND2A, PLAAT5, ALDH3A2, NTN1, GREM1, HEG1, PGM2, DTX4, RAPH1, MAGI1, CBLN4, ACTBL2, YME1L1, COL21A1, ITGBL1, DCLK1, PPARGC1A, KCND3, SEMA3C, DOCK10, PBX3, DTNA, IL1RAP, CNR1, PPARA, DHRS3, HS6ST1, PLAU, KCNE4, TNFRSF12A, NAV1, PLAT, PLAAT3, FSTL3, PRKCB, FURIN, SERPINE1, BOC, OSBP2, CEND1, CRYGS, PTCH1, THRB, GJA1, TBC1D1, ELMOD1, KLF7, SLC38A11, CHST11, PCDH18, EFR3B, MSI2, CD274, OGDHL, SNAI1, HS3ST5, PTCHD1, ANO1, GFPT2, HHIP, SRPX, RFLNB, FREM2, OLIG1, LPCAT2, PTPRG, IGFL3, LMCD1, RIPOR2, MYOCD, EPHA5, TGFB1, DIRAS2, MSTN, HBEGF, CDON, IGF1, BHLHE40, ODAPH, ADARB1, ALKBH8, SERTM1, PRRX1, HIVEP3, CD34, LRRC8B, AMIGO2, PLPPR5, GCNT1, SYNE2, ROBO2, TBX3, BBS2, ANKRD1, IL11, FLNC, INKA2, NOX4, GPR37, AASS, PI15, APELA, SCG2, SORL1, PMEPA1, REV3L, ABL2, SMAD7, ATRNL1, JAG1, GADD45B, CACNA1A, MICAL2, EDN1, KIF3C, CXCL12, ELAPOR1, FLNB, PHLDB1, SKIL, KCNIP4, USP31, ID1, ST8SIA1, TAGLN, FOXS1, SYNE3, PDCD1LG2, ARHGAP31, SMAD9, DAAM1, NT5DC2
Column: MOL2-16-1891-s001.xlsx-U3034_FDR01_FC2-Unnamed_6

Genes (136): RASL11B, BHLHE41, IRF2BP2, TPH1, PXDC1, IL1RAP, TBC1D1, ALPK2, SKIL, SLN, CXCR4, BHLHE40, FGF2, LMCD1, GALNT1, TNFRSF12A, THBS1, ETV6, RAPH1, TLL2, KLF7, IGF1R, EFEMP1, PBX3, C1QL3, ADARB1, SHISA9, PLAU, PDCD1LG2, GADD45B, NAV1, ANO1, KIF3C, ID1, AMIGO2, FLNC, ALKBH8, PHLDB1, CRYGS, TGFB1, DAAM1, VAV2, ACTBL2, TAGLN, PRRX1, PXK, ARHGAP31, PMEPA1, ID3, IRX3, HBEGF, LPCAT2, FBLN5, ADAMTS15, ALDH1A3, FSTL3, SERTM1, ECI2, GFPT2, CD274, NTN1, DGKI, PCDHGC5, SERPINE1, FLNB, IL11, SMAD7, FOXS1, NEDD4, ELAPOR1, LEF1, NOX4, CXCL12, DCBLD1, IFFO2, ABL2, EFR3B, ABLIM3, GREM1, DCLK1, CAMK1D, TNFAIP6, ODAPH, FURIN, ANKRD1, RNF217, USP31, SMAD9, TNFRSF19, TGFBI, JAG1, PIPOX, HIVEP3, RNF121, FOXD1, GJA1, SLC35F2, MYOCD, NT5DC2, DBNDD1, SLITRK6, PGM2, VDR, HS3ST3A1, IER5L, PLXND1, SRPX, DENND11, CRYAB, MICAL2, LTBP2, CHRNA9, RFLNB, HEG1, LRRN3, GPN1, ELMOD1, EDN1, CMIP, CCND1, ELK3, COL1A1, CCDC80, CACNG4, KLF10, PLAT, MMP15, IGFL3, LIF, SEMA3C, TBX3, GALR1, CDON, SNAI1, ME1, MSC
Column: MOL2-16-1891-s001.xlsx-3034_up-SYMBOL; MOL2-16-1891-s001.xlsx-3034_up-SYMBOL_1

Genes (124): SLC9A2, PCDH18, KCNMB4, GRIK2, OSBP2, IGF1, THRB, SLAIN1, MSI2, CCND2, ERICH3, PLCB1, ADAM22, RFFL, ITGBL1, ADCY8, LRRC8B, BRINP2, EPAS1, DIRAS2, KCNMB2, MYO16, PPARGC1A, PDE9A, DOCK10, SGPP2, TNFRSF21, KCNJ6, GLUL, CDH5, KCND3, SCN3A, PTPRG, SLC9A4, ADAMTS9, APELA, BCL2, PTCH1, BOC, ARHGAP26, AASS, CHRM3, GRIN2B, ROBO2, TSHZ2, EPB41L4B, HS3ST5, FEZF1, TRIL, MSTN, ST8SIA1, SEMA3A, CD34, EHD4, EPHA5, SYNE3, PDP1, ARHGAP18, PLPPR5, PIK3R1, REV3L, LONRF2, DHRS3, YME1L1, ALDH3A2, PRDM1, COL21A1, CBLN4, CTSC, PPARA, PTPN3, SEZ6L, KCNE4, CEND1, CTXND1, DRD2, TMT1B, C11orf87, SCG2, ATRNL1, ST3GAL1, OLIG1, SYNE2, PRKCB, GPR37, HHIP, CA12, DENND2A, CNR1, SCN7A, GCNT1, PHLDA1, KIT, SLC7A14, PLAAT3, SORL1, TMEM132B, PI15, SHROOM2, MAGI1, RASL11A, HS6ST1, GALNT5, DMD, KCTD12, KCNIP4, NOS2, RIPOR2, SLC38A11, PLAAT5, SALL1, KLHDC8A, RAB38, INKA2, LIN7A, CACNA1A, DTX4, OGDHL, DTNA, BBS2, CHST11, PTCHD1, DIO2, FREM2
Column: MOL2-16-1891-s001.xlsx-3034_down-SYMBOL; MOL2-16-1891-s001.xlsx-3034_down-SYMBOL_1

Genes (42): CHRNA9, KLF10, IL11, LMCD1, TNFAIP6, ARHGAP31, SKIL, SERPINE1, CDON, SRPX, ALKBH8, TGFB1, EFR3B, DCBLD1, PCDHGC5, PLAU, IGF1R, FURIN, FOXS1, BHLHE40, PXK, LIF, PMEPA1, JAG1, LEF1, PBX3, ODAPH, TBX3, NOX4, DCLK1, TAGLN, CAMK1D, NT5DC2, ID1, GADD45B, VDR, ALPK2, MSC, ABLIM3, NAV1, SMAD7, RFLNB
Column: MOL2-16-1891-s001.xlsx-Overlap_U3034-31_T_UP-Unnamed_0

Genes (114): KIAA1549L, PKNOX2, JARID2, SHISAL1, E2F7, VASN, MMP10, HMGA2, TMEM39A, BMPR1B, SNAI2, HS3ST3B1, VSTM4, RASA3, ANKH, ADAM19, POMT2, GXYLT2, NET1, ENAH, FAM117B, DRAXIN, COL4A2, TPM1, MAF, HMGXB3, FMNL3, MFAP2, SOX4, SCX, LDLRAD4, TRIB1, ADAMTS5, ITGB5, ANO4, MAP3K4, SPDL1, PDGFRB, TBC1D2B, MRC2, VEPH1, EPHB2, RHOB, MYO10, SIK1, DIXDC1, XYLT1, UNC5B, POLR1G, KIF26B, SCG5, MBOAT2, GASK1B, COL5A1, IGSF9B, ADAMTS6, TPST1, LGR4, MCF2, MLXIP, GCLM, CAMK4, TMEM244, FHOD3, CAMKK1, PCSK1, UNC13C, SEMA7A, INHBA, TCF7, CYTL1, HTRA3, DACT1, EFR3A, GUCY1A2, ULK1, SPOCK1, UBAP1, GALNT2, COL4A1, PLPP4, ANPEP, CXXC4, ITGA5, PDGFC, PTPRK, RGS16, FERMT1, KDM6B, CREB3L1, STK38L, COL6A3, MYO1B, MN1, ATP13A2, JUNB, HTRA1, CLTCL1, ST6GAL2, LRRC15, LAMC2, TLN2, INSYN2B, CEMIP, ITGB3, ATP1B1, NFATC2, CDH11, ZEB1, SDC1, FRMPD3, FHOD1, TIAM2, FAP
Column: MOL2-16-1891-s001.xlsx-Overlap_U3034-31_T_UP-Non-overlapping_genes_U3031MG

Genes (94): CCDC80, GJA1, FLNB, GALR1, USP31, EFEMP1, ELAPOR1, PHLDB1, HS3ST3A1, ANO1, RASL11B, KLF7, ACTBL2, SHISA9, CXCR4, DENND11, CRYAB, IGFL3, IL1RAP, IER5L, TPH1, ADARB1, CACNG4, PDCD1LG2, TGFBI, MYOCD, HBEGF, ELK3, SMAD9, RAPH1, RNF217, CCND1, THBS1, GREM1, PLAT, FOXD1, ALDH1A3, MMP15, COL1A1, ECI2, TLL2, MICAL2, KIF3C, TNFRSF19, SLN, AMIGO2, VAV2, ELMOD1, FBLN5, ANKRD1, IFFO2, FGF2, ME1, FSTL3, SERTM1, DBNDD1, CXCL12, FLNC, NTN1, PRRX1, SLC35F2, IRF2BP2, HEG1, CMIP, NEDD4, ADAMTS15, SLITRK6, CRYGS, PGM2, BHLHE41, GFPT2, IRX3, PXDC1, C1QL3, RNF121, CD274, GALNT1, ABL2, SNAI1, EDN1, PLXND1, ETV6, ID3, LPCAT2, LRRN3, TNFRSF12A, PIPOX, DGKI, HIVEP3, LTBP2, TBC1D1, GPN1, SEMA3C, DAAM1
Column: MOL2-16-1891-s001.xlsx-Overlap_U3034-31_T_UP-Non-overlapping_genes_U3034MG

Genes (30): SCG2, EPAS1, DIRAS2, PDE9A, CTXND1, HS3ST5, RAB38, GPR37, SLAIN1, INKA2, ARHGAP18, CDH5, KIT, CACNA1A, SEMA3A, TMT1B, PTCHD1, ADAMTS9, DIO2, DENND2A, FEZF1, LONRF2, SYNE3, ARHGAP26, GRIK2, CA12, PDP1, PLAAT3, FREM2, PPARGC1A
Column: MOL2-16-1891-s001.xlsx-Overlap_U3034-31_T_Down-Unnamed_0

Genes (124): CD9, SAMHD1, ARHGAP29, PREX1, DIRAS3, CGNL1, CRIM1, MGAT5, CKB, MYO5C, MYL1, SPRY4, MANSC1, MAN1A1, TOX3, SGSH, SMAD3, MEST, PLEKHA2, ITPRID2, NXPH1, RGL1, EXOC6, KRT18, SPRY1, VCAM1, EPN2, HLA-DRA, PLK2, PEG10, FUT9, MINDY1, PLEKHS1, CPT1A, VAT1L, EYA4, TMEM71, PPP1R9A, TMEFF2, SEMA6A, PPL, CRHBP, PLPPR4, CELF2, GABRA2, CXCL8, RNF182, JADE2, HIVEP3, CDKL5, PM20D2, SLC38A4, SASH1, LPL, DNMBP, VIPR1, LIMD1, KCNH7, LRIG1, STON2, FOXG1, PTX3, LGALSL, CSRP2, NRCAM, TBC1D8, SOX21, CALB1, FABP7, SOX2, MFSD6, GABBR2, NOG, MAB21L2, MAP2, PTPRZ1, KITLG, GSTT1, EPHA2, DKK1, LYNX1, KAT2B, PAPPA, LSS, MAP2K6, GMPR, INPP5F, NRXN3, TMEM171, KCTD9, PLS1, C15orf62, CXADR, TENM2, GPM6B, PDE1C, ADGRL3, TM4SF1, RAPGEF5, USP53, PTGER4, NT5DC3, FUCA1, MAP3K5, GCH1, HSPA4L, PPFIA2, PSTPIP2, ENTPD3, LRRC1, SOX3, CMTM8, ARSJ, GSAP, KCNJ2, DCC, EDA2R, FBXO32, DOCK4, TCN2, ITPKB, COL14A1, MYOF, MX1
Column: MOL2-16-1891-s001.xlsx-Overlap_U3034-31_T_Down-Non-overlapping_genes_U3031MG

Genes (94): GALNT5, KCNMB4, MSTN, SCN7A, THRB, SEZ6L, DTNA, ERICH3, BCL2, ST8SIA1, DMD, COL21A1, RIPOR2, PRKCB, PLCB1, EHD4, DHRS3, KCND3, ATRNL1, NOS2, SHROOM2, EPHA5, TNFRSF21, SLC9A4, PHLDA1, OLIG1, HS6ST1, DRD2, RFFL, ADAM22, ALDH3A2, SLC9A2, SLC7A14, TSHZ2, ST3GAL1, SGPP2, CNR1, DOCK10, PPARA, YME1L1, PTPN3, SORL1, TRIL, BRINP2, MAGI1, SALL1, KCNE4, PCDH18, CCND2, HHIP, PTCH1, AASS, CD34, RASL11A, KLHDC8A, EPB41L4B, ADCY8, GRIN2B, APELA, SCN3A, ROBO2, TMEM132B, CHRM3, KCNIP4, LIN7A, MSI2, C11orf87, KCTD12, OGDHL, PI15, REV3L, GLUL, MYO16, CBLN4, PRDM1, SYNE2, IGF1, PIK3R1, PLPPR5, DTX4, KCNMB2, GCNT1, CEND1, SLC38A11, KCNJ6, BOC, ITGBL1, BBS2, LRRC8B, PTPRG, PLAAT5, CHST11, CTSC, OSBP2
Column: MOL2-16-1891-s001.xlsx-Overlap_U3034-31_T_Down-Non-overlapping_genes_U3034MG

Paper: PMC9067149
